Gene lists read by software from the paper's tables and supplementary files (Rummagene). Names were converted to human gene symbols, whatever the organism studied; row order is not kept.

Genes (8): BRAT1, SETD1A, GOSR2, KCNT1, ALDH7A1, ST3GAL5, WWOX, AARS1
Column: v1.xml-TABLE_3-Gene

Genes (6): ADGRV1, KCNC1, UBA5, ST3GAL5, AARS1, WWOX
Column: v1.xml-TABLE_4-Gene

Genes (199): WWOX, NHLRC1, PARS2, GAD1, GRIN2B, CPA6, GAL, GABRD, SCN1B, SIK1, FLNA, RELN, RNF13, DYNC1H1, DMXL2, CNTN2, AP2M1, DNM1, ADGRV1, SAMD12, SZT2, ALDH7A1, CYFIP2, MAST3, KCNMA1, TSC1, ATP6V1A, ZFHX3, MDH2, GABRA3, PACS2, CACNB4, ARX, KCNQ2, TBC1D24, NPRL2, SETD1A, PCDH19, SETD5, ZC4H2, SMC1A, ATP1A2, EPM2A, TNRC6A, CNKSR2, PRICKLE1, SETD1B, UGDH, KCNT2, CERS1, GUF1, GABRA5, CSTB, SEMA6B, PRDM8, STXBP1, NEUROD2, SYNGAP1, SYNJ1, SCN2A, RHOBTB2, CACNA1E, EFHC1, UBA5, CPLX1, ACTL6B, GABBR2, ST3GAL5, PPP3CA, SMARCA2, NTRK2, ZEB2, BCOR, HECW2, CHRNA4, GLS, PURA, RAPGEF2, CDK19, KCNQ3, SLC1A2, FGF12, MECP2, SPTAN1, SLC38A3, HCN1, FBXO28, CACNA1A, MEF2C, NF1, YEATS2, CNPY3, SCN3A, TSC2, PIGS, HCN2, GOSR2, NECAP1, LMNB2, GABRA2, SCARB2, UGP2, GABRA1, AP3B2, MDH1, FZR1, GABRB3, GABRB1, ARHGEF9, KCNC2, TRAK1, PIGB, GRIN2A, UFSP2, HID1, GRIN1, NEXMIF, SLC35A2, FAT1, NAPB, CHD2, PNPO, BRAT1, PLPBP, PPP2R5D, PIGP, ADAM22, ALG13, ITPA, BSN, CASR, HNRNPU, KAT6A, KCNC1, HCN4, DALRD3, KCNB1, SLC6A1, POGZ, HCFC1, GABRB2, SLC25A12, AARS1, FRRS1L, CACNA2D1, STX1B, SLC25A22, CELSR1, NUS1, STARD7, ATP6V0C, GRIN2D, SCN8A, CLCN2, KIF5A, ATP1A3, KCNT1, CHRNB2, CDKL5, SCN1A, FGF13, CELF2, GOT2, PHACTR1, CAD, CHRNA2, NSF, DOCK7, DENND5A, KIF1A, CACNA1H, SLC13A5, CILK1, KCTD7, ATP6V0A1, IQSEC2, KMT2D, DEPDC5, EEF1A2, SLC2A1, NPRL3, GNAO1, ST3GAL3, SLC7A6OS, RORB, SLC12A5, MARCHF6, PRRT2, TCF4, NRROS, PLCB1, YWHAG, CUX2, LGI1, ARV1, FOXG1, KCNA2, GABRG2, MED13L
Column: Table1.xlsx-Table_S1_-_Gene_List-Gene

Genes (11): KCNT1, AARS1, BRAT1, GOSR2, SETD1A, UBA5, ADGRV1, ALDH7A1, WWOX, ST3GAL5, KCNC1
Column: Table1.xlsx-Table_S2_-_17_genuine_signals-Gene

Genes (32): KCNQ2, GOSR2, GNAO1, SCN8A, NHLRC1, LGI1, MECP2, WWOX, GRIN2B, KAT6A, ZC4H2, PRRT2, DYNC1H1, TCF4, BRAT1, STXBP1, CASR, TSC2, ST3GAL5, TBC1D24, CACNA1A, SZT2, SLC25A22, FZR1, NF1, FLNA, ST3GAL3, HCN1, SCN1A, ADGRV1, NEXMIF, SLC6A1
Column: Table1.xlsx-Table_S3_-_45_false_positives-Gene

Paper: PMC13739471
